Paper: PMC8252962
Gene lists read by software from the paper's tables and supplementary files (Rummagene). Names were converted to human gene symbols, whatever the organism studied; row order is not kept.

Column: v1.xml-Table_1-Gene_Symbol
Genes (19): MYCT1 GPR4 LDB2 ESAM ZNF366 CD93 DIPK2B GIMAP8 PCDH12 CLEC14A PTPRB FLT1 S1PR1 ARHGEF15 ECSCR PLVAP EXOC3L2 ADGRL4 GIMAP6
